Paper: PMC7938533
Gene lists read by software from the paper's tables and supplementary files (Rummagene). Names were converted to human gene symbols, whatever the organism studied; row order is not kept.

Column: 12885_2021_7978_MOESM1_ESM.docx-0-APM
Caption: in the gene list with the ranks of all other genes in the transcriptome [2**1**]  Additional file 1. The gene list of ssGSEA
Genes (7): B2M, HLA-A, HLA-B, HLA-C, TAP1, TAP2, TAPBP

Column: 12885_2021_7978_MOESM1_ESM.docx-0-KEYNOTE012
Caption: in the gene list with the ranks of all other genes in the transcriptome [2**1**]  Additional file 1. The gene list of ssGSEA
Genes (6): CXCL10, CXCL9, HLA-DRA, IDO1, IFNG, STAT1

Column: 12885_2021_7978_MOESM1_ESM.docx-0-KEYNOTE059
Caption: in the gene list with the ranks of all other genes in the transcriptome [2**1**]  Additional file 1. The gene list of ssGSEA
Genes (17): CCL5, CD27, CD274, CD276, CD8A, CMKLR1, CXCL9, CXCR6, HLA-DQA1, HLA-DRB1, HLA-E, IDO1, LAG3, NKG7, PDCD1LG2, PSMB10, STAT1

Column: 12885_2021_7978_MOESM1_ESM.docx-0-BER
Caption: in the gene list with the ranks of all other genes in the transcriptome [2**1**]  Additional file 1. The gene list of ssGSEA
Genes (32): APEX1, APEX2, FEN1, HMGB1, LIG1, LIG3, MBD4, MPG, MUTYH, NEIL1, NEIL2, NEIL3, NTHL1, OGG1, PARP1, PARP2, PARP3, PARP4, PCNA, POLB, POLD1, POLD2, POLD3, POLD4, POLE, POLE2, POLE3, POLE4, POLL, SMUG1, TDG, UNG

Column: 12885_2021_7978_MOESM1_ESM.docx-0-NER
Caption: in the gene list with the ranks of all other genes in the transcriptome [2**1**]  Additional file 1. The gene list of ssGSEA
Genes (41): CDK7, CETN2, CUL4A, CUL4B, DDB1, DDB2, ERCC1, ERCC2, ERCC3, ERCC4, ERCC5, ERCC6, ERCC8, GTF2H1, GTF2H2, GTF2H3, GTF2H4, GTF2H5, LIG1, MNAT1, PCNA, POLD1, POLD2, POLD3, POLD4, POLE, POLE2, POLE3, POLE4, RAD23A, RAD23B, RBX1, RFC1, RFC2, RFC3, RFC4, RFC5, RPA1, RPA2, RPA3, RPA4

Column: 12885_2021_7978_MOESM1_ESM.docx-0-HRR
Caption: in the gene list with the ranks of all other genes in the transcriptome [2**1**]  Additional file 1. The gene list of ssGSEA
Genes (28): BLM, BRCA2, EME1, MRE11, MUS81, NBN, POLD1, POLD2, POLD3, POLD4, RAD50, RAD51, RAD51B, RAD51C, RAD51D, RAD52, RAD54B, RAD54L, RPA1, RPA2, RPA3, RPA4, SEM1, SSBP1, TOP3A, TOP3B, XRCC2, XRCC3
